Paper: PMC7720775
Gene lists read by software from the paper's tables and supplementary files (Rummagene). Names were converted to human gene symbols, whatever the organism studied; row order is not kept.

Column: oncotarget-11-4387-s002.docx-0-Gene
Genes (40): KCNT2, IKZF1, TMEM163, GPR27, TSHZ3, C2CD4B, H3C3, C1QL3, TAMALIN, KCNG2, FLI1, CBLN2, FSCN1, CHST2, FAM78B, TMEM240, ANKRD33B, PPP2R5C, DBR1, PTPRN2, TBC1D30, ZNF521, NHSL3, EFCC1, MPZ, SPON1, RFX4, COL23A1, FMN2, VWC2, RUNX1T1, ZNF132, NTN1, SAMD3, SDK1, FGF12, CCND2, ZNF605, SDHA, PXDN
